Gene lists read by software from the paper's tables and supplementary files (Rummagene). Names were converted to human gene symbols, whatever the organism studied; row order is not kept.

Genes (25): MAP2K1 NTRK1 UBB PRKDC PPARGC1A NTRK3 PRKAA2 IGF1R ALOX5 SOD2 PDE2A HIF1A EPHX2 CDK1 NTRK2 MAP4K4 SIRT3 ATP5F1B HDAC1 CREBBP ADORA1 FOXO1 RELA CDC34 PRKAA1
Column: 41598_2024_75603_MOESM1_ESM.xlsx-Docked_PDB_ID-Protein; 41598_2024_75603_MOESM1_ESM.xlsx-AutoDock_results-Protein; 41598_2024_75603_MOESM1_ESM.xlsx-Schrodinger_Scores-Protein

Genes (13): CDK1 PRKAA1 HMGCR HIF1A FOXO1 PRKAA2 CREBBP PPARGC1A SOD2 HDAC1 IGF1R SIRT3 MAP2K1
Column: 41598_2024_75603_MOESM2_ESM.xlsx-Edge_and_Node_Table-term_ID

Genes (31): PRKAA2 IGF1R PPARGC1A PDE2A NTRK1 PTGS1 CA1 CREBBP HSD11B1 PRKDC RELA ESRRB EPHX2 CDC34 IDH2 ALOX5 SOD2 SIRT3 ADORA1 MAP4K4 NTRK2 HDAC1 ATP5F1B NTRK3 HMGCR FOXO1 MAP2K1 PRKAA1 HIF1A UBB CDK1
Column: 41598_2024_75603_MOESM2_ESM.xlsx-Common-PPARGC1A

Paper: PMC11461797
